Paper: PMC5302755
Source: Rummagene, which extracts columns of genes from supplementary tables. Genes are given as human symbols even where the study used another organism, and not in the table's order.

Column: proteomes-02-00426.nxml--Gene_Name
Caption: each of these 19 proteins, a short description of this relationship is summarized in **Table 3**  List of cervicovaginal fluid proteins, unique for precancerous patients, allowing assembly of cancer pathways by Ingenuity Pathway Analysis and described to be involved in cervical cancer to some extent. For 14-3-3θ and ε, involvement in cervical cancer was decided on the basis of the ζ and σ isoforms. SCC = squamous cell carcinomaAGTANXA4CAPGCD59CTSBGSNHMGB2IL18MIFMUC5BMYL6OLFM4PDIA3PGAM1S100PSERPINB13SOD1SOD2YWHAQYWHAE
Genes (20): YWHAE, S100P, GSN, SOD1, MUC5B, CD59, AGT, SERPINB13, CAPG, PDIA3, HMGB2, PGAM1, MIF, MYL6, YWHAQ, ANXA4, IL18, CTSB, SOD2, OLFM4
